Paper: PMC6341553
Source: Rummagene, which extracts columns of genes from supplementary tables. Genes are given as human symbols even where the study used another organism, and not in the table's order.

Column: 12939_2018_Article_901.nxml--Independent_variable
Caption: and its decomposition value (technical change, the management level and scale efficiency change) in 3**1**  The meaning of independent variablesGDPINFHRELIDPHI
Genes (5): HR, LIPG, CBLIF, GPI, ID1
